Paper: PMC10251551 (part 2 of 2)
Gene lists read by software from the paper's tables and supplementary files (Rummagene). Names were converted to human gene symbols, whatever the organism studied; row order is not kept.

Column: 12885_2023_11010_MOESM4_ESM.pdf-24-ENSG00000131153; 12885_2023_11010_MOESM4_ESM.pdf-24-GINS2
Caption: (OE) ANGPTL4 cells with the knockdown (KD) ANGPTL4 cells (Supplementary Fig. S1C, Supplementary Table **S2**)  Additional file 4: Table S2.txt
Genes (37): GINS4, TELO2, ANK1, FOS, SF3B4, RIPK4, MT1X, TMEM59L, EID2B, PNMA2, NUDT12, CD70, DENND4C, NFKBIL1, LIMCH1, DNMT3B, HLCS, MICAL2, TUSC2, CHEK2, TRIM69, CILK1, ZNF672, ARHGAP10, FCHSD2, ZBED8L, GPRC5C, SLC25A14, LONRF2, ASF1A, HYAL2, XRRA1, RAB3IP, LXN, CLIP2, ZNF419, SLC30A5

Column: 12885_2023_11010_MOESM4_ESM.pdf-25-ENSG00000167216; 12885_2023_11010_MOESM4_ESM.pdf-25-KATNAL2
Caption: (OE) ANGPTL4 cells with the knockdown (KD) ANGPTL4 cells (Supplementary Fig. S1C, Supplementary Table **S2**)  Additional file 4: Table S2.txt
Genes (37): YBEY, PARP11, SESTD1, CTSV, CXorf38, GPRASP2, USP46, SNX21, TSPYL4, PTP4A3, FANCM, ARHGEF28, EMB, RAD51C, ADAP1, NOXA1, REEP2, VPS37C, GULP1, METTL22, MLST8, GIN1, PDE6D, SYTL2, ZBTB5, ZNF408, ARAP1, SLC2A12, ABCG1, DNAJC24, DPY19L1, CTH, PHYH, CASZ1, DEAF1, C1RL, ZC3H12C

Column: 12885_2023_11010_MOESM4_ESM.pdf-26-ENSG00000143801; 12885_2023_11010_MOESM4_ESM.pdf-26-PSEN2
Caption: (OE) ANGPTL4 cells with the knockdown (KD) ANGPTL4 cells (Supplementary Fig. S1C, Supplementary Table **S2**)  Additional file 4: Table S2.txt
Genes (37): ARL5B, CSKMT, FAM3A, KCNQ2, ACADS, ZNF525, VPS45, SNRPA1, TPBG, PNPO, C21orf58, TMEM135, ALKBH3, ACOX3, CD83, CHFR, CENPI, STK17B, ALKBH8, CCDC88C, ZFAND2A, ZNF253, TRAF1, CHN1, SDHC, SLC33A2, ATP23, KIF13B, ERAL1, HAUS7, NUAK2, ORC1, CUL7, OSBPL6, GDAP1, UNKL, SDHAF2

Column: 12885_2023_11010_MOESM4_ESM.pdf-27-ENSG00000147789; 12885_2023_11010_MOESM4_ESM.pdf-27-ZNF7
Caption: (OE) ANGPTL4 cells with the knockdown (KD) ANGPTL4 cells (Supplementary Fig. S1C, Supplementary Table **S2**)  Additional file 4: Table S2.txt
Genes (39): ISOC1, NEMP2, SH3PXD2B, DCTN6, ZNF692, RGS3, PIK3R1, EBPL, CNNM4, PLK3, APOLD1, PDE9A, SPRTN, KATNAL1, MAP7, MX2, MBIP, TYRO3, NBPF19, KBTBD7, SIRPA, GJA1, MNX1, ERI1, ZCWPW1, PTPRK, EXOSC3, AHDC1, GLIS2, HARS2, MEF2D, POLD1, ZNF585A, ANTKMT, ZNF84, CASTOR1, TTC38, KDM7A, DLC1

Column: 12885_2023_11010_MOESM4_ESM.pdf-28-ENSG00000011422; 12885_2023_11010_MOESM4_ESM.pdf-28-PLAUR
Caption: (OE) ANGPTL4 cells with the knockdown (KD) ANGPTL4 cells (Supplementary Fig. S1C, Supplementary Table **S2**)  Additional file 4: Table S2.txt
Genes (42): RPS6KA2, CDK17, SYT1, BMAL2, CAPN1, TGFBR3, SEMA3C, FSCN1, CD44, CYBRD1, FAM76B, CAPG, CHFR, MPHOSPH9, TNFRSF9, DLG1, IL4R, CLNS1A, WWTR1, SLK, HERPUD1, BARX2, SP100, CHDH, NEBL, BCAR1, TRAM2, NFE2L3, PDE8A, VEZT, HDAC9, ALAS1, RAB27B, PKP2, NT5C2, TRIB2, MVP, CASP8, SEMA3A, RNH1, BIRC3, PARP12

Column: 12885_2023_11010_MOESM4_ESM.pdf-29-ENSG00000080503; 12885_2023_11010_MOESM4_ESM.pdf-29-SMARCA2
Caption: (OE) ANGPTL4 cells with the knockdown (KD) ANGPTL4 cells (Supplementary Fig. S1C, Supplementary Table **S2**)  Additional file 4: Table S2.txt
Genes (42): AMMECR1, LYRM1, RIGI, DNTTIP1, OGDH, HIBADH, CXCL2, PIEZO1, CBLL1, GATA3, PDLIM1, SFRP1, PTK6, XBP1, ARHGAP5, TRIB3, OAS1, DHRS7, TRIOBP, TTC28, C1GALT1, SLCO4A1, NFKBIA, COA1, SETD6, SERPINE1, SMOX, DNMBP, MACROH2A2, CDK6, EPS15, PYGB, LAMB1, ATP8B1, APOL1, PTPRZ1, TBC1D2, DNAJB6, MTAP, CRISPLD2, KHNYN, RP2

Column: 12885_2023_11010_MOESM4_ESM.pdf-30-ENSG00000107798
Caption: (OE) ANGPTL4 cells with the knockdown (KD) ANGPTL4 cells (Supplementary Fig. S1C, Supplementary Table **S2**)  Additional file 4: Table S2.txt
Genes (41): HBEGF, STAT1, BIRC2, TSPAN1, STX2, SPSB2, UNC93B1, VEGFA, OAS3, PDHX, IFT46, SC5D, ULBP1, COQ5, PNPO, HIPK3, TNFAIP3, KRT18, STN1, INPP4B, CAPRIN2, GBP3, ELK3, CTSD, KCTD10, IL1R1, SLC1A4, CPT1A, CSF3, OAS2, DKK1, CLCN3, NT5DC3, HOXB6, HMGCR, IFIH1, EIF1B, CTH, ESYT2, EHD1, LIFR

Column: 12885_2023_11010_MOESM4_ESM.pdf-30-LIPA
Caption: (OE) ANGPTL4 cells with the knockdown (KD) ANGPTL4 cells (Supplementary Fig. S1C, Supplementary Table **S2**)  Additional file 4: Table S2.txt
Genes (42): DKK1, CPT1A, CLCN3, HBEGF, IL1R1, SPSB2, STAT1, EHD1, LIFR, PDHX, OAS2, EIF1B, UNC93B1, CSF3, NT5DC3, KCTD10, HMGCR, GBP3, TNFAIP3, ESYT2, CTH, IFIH1, COQ5, PNPO, CAPRIN2, SOD2, HIPK3, SLC1A4, KRT18, STN1, VEGFA, BIRC2, ELK3, ULBP1, TSPAN1, OAS3, IFT46, STX2, SC5D, CTSD, INPP4B, HOXB6

Column: 12885_2023_11010_MOESM4_ESM.pdf-31-ENSG00000118515; 12885_2023_11010_MOESM4_ESM.pdf-31-SGK1
Caption: (OE) ANGPTL4 cells with the knockdown (KD) ANGPTL4 cells (Supplementary Fig. S1C, Supplementary Table **S2**)  Additional file 4: Table S2.txt
Genes (42): OPTN, IFIT2, SLC17A5, RASSF8, PLAU, SGPP1, PSD4, VGF, MSANTD2, NMI, POLM, RNF170, SOX9, SNX21, MACF1, CCZ1, KLHL7, FOSB, TGFBI, PODXL, IRF1, LIF, RAB17, SLC25A16, WDR11, IFI6, HERPUD2, CCND2, VAMP8, HOXB8, SNX19, HOXB3, AHNAK, IFIT3, HOXB5, MED13L, MAP2K2, DUSP1, KTN1, SDC4, PAX8, SSPN

Column: 12885_2023_11010_MOESM4_ESM.pdf-32-ENSG00000128965; 12885_2023_11010_MOESM4_ESM.pdf-32-CHAC1
Caption: (OE) ANGPTL4 cells with the knockdown (KD) ANGPTL4 cells (Supplementary Fig. S1C, Supplementary Table **S2**)  Additional file 4: Table S2.txt
Genes (42): ITGB4, FCHSD2, IFI44, UACA, PARP9, CCDC90B, NIBAN1, CLIP1, TSPAN31, NT5E, SCRN1, ACSS2, WDR74, ARFIP2, ARHGAP29, PNPLA8, PHF10, TMBIM1, SELENOI, ETS1, DRAM1, GLUL, OASL, BST2, FADS2, EHF, ANXA1, ALKBH8, DDX60, SP110, CFAP68, BHLHE40, SLC35A5, SERPINF1, WASHC4, PRRG4, CCT6B, HELZ2, THAP12, TRIM21, TUBB2B, PLAAT4

Column: 12885_2023_11010_MOESM4_ESM.pdf-33-ENSG00000138642; 12885_2023_11010_MOESM4_ESM.pdf-33-HERC6
Caption: (OE) ANGPTL4 cells with the knockdown (KD) ANGPTL4 cells (Supplementary Fig. S1C, Supplementary Table **S2**)  Additional file 4: Table S2.txt
Genes (42): HERC5, PGGHG, FGF2, OSMR, ATP1B1, DOCK11, RGS20, DOP1B, KSR1, DNAJA4, ATM, CDC42EP2, GNA12, GSN, WARS1, FADS1, ETV6, PMAIP1, HIKESHI, EGFR, EIF3M, RHBDD1, NFKBIZ, HSPG2, SLC2A12, EPS8, TRPT1, KIN, RSU1, IFITM3, ANK2, DNAJB12, CMTM3, GPAT3, APIP, STOM, GLTP, TCTA, RALB, SECTM1, FRMD6, EVA1B

Column: 12885_2023_11010_MOESM4_ESM.pdf-34-ENSG00000151746; 12885_2023_11010_MOESM4_ESM.pdf-34-BICD1
Caption: (OE) ANGPTL4 cells with the knockdown (KD) ANGPTL4 cells (Supplementary Fig. S1C, Supplementary Table **S2**)  Additional file 4: Table S2.txt
Genes (41): LSS, PDZK1IP1, MYO1E, ROBO3, TYSND1, LRRK1, ABCA10, TRIP12, DDR2, PCGF6, RPP38, MED19, ZDHHC5, RPS6KA4, ABCA5, UBASH3B, PDLIM5, SFR1, TTC39B, UBE2L6, BACH1, PCDH1, PSD3, EMC10, NFIA, IFNGR2, NEXN, RCAN1, RSPRY1, IFIT5, CCNYL1, ATF3, ROBO4, IFNAR2, FBXO27, TMED4, CD109, PKNOX1, AK5, ZNF276, HYCC2

Column: 12885_2023_11010_MOESM4_ESM.pdf-35-ENSG00000163322; 12885_2023_11010_MOESM4_ESM.pdf-35-ABRAXAS1
Caption: (OE) ANGPTL4 cells with the knockdown (KD) ANGPTL4 cells (Supplementary Fig. S1C, Supplementary Table **S2**)  Additional file 4: Table S2.txt
Genes (42): CXCL1, COMTD1, SPTSSA, CLDN1, IFI16, IFI27, DEPP1, COXFA4L3, TM4SF18, SERPINB8, KRT80, ILK, HACD1, CITED2, KLK6, HGSNAT, ANGPTL4, TMEM170A, TPP1, NFIL3, ZNF22, CXCL5, COL1A2, SPRY1, ZMAT1, CCDC68, DTX3L, CGAS, TMEM135, FTH1, ABCA3, STK17A, AXL, TRIM44, COL6A3, KCNK5, ARF6, PTX3, TRIM66, SLFN5, TK2, MTHFD2L

Column: 12885_2023_11010_MOESM4_ESM.pdf-36-ENSG00000168040; 12885_2023_11010_MOESM4_ESM.pdf-36-FADD
Caption: (OE) ANGPTL4 cells with the knockdown (KD) ANGPTL4 cells (Supplementary Fig. S1C, Supplementary Table **S2**)  Additional file 4: Table S2.txt
Genes (42): HOXB2, SOCS6, UBE2E3, NPAS2, PFKFB3, ARHGAP1, FOXN2, CEBPB, TM4SF1, CAVIN3, KRT8, ENC1, ZDHHC14, CALB2, RAB31, NABP1, TRIM56, FZD4, CXCL8, CLCN5, C12orf76, ISG20, PARP14, ZNHIT2, LONRF2, CADM2, CHD7, LPAR3, CLIC4, NET1, STAT3, ATG13, DPAGT1, GTPBP2, KLF11, ANKRD49, ADRB2, JUP, BMI1, SH3TC2, DENND5B, HOXB9

Column: 12885_2023_11010_MOESM4_ESM.pdf-37-ENSG00000175471; 12885_2023_11010_MOESM4_ESM.pdf-37-MCTP1
Caption: (OE) ANGPTL4 cells with the knockdown (KD) ANGPTL4 cells (Supplementary Fig. S1C, Supplementary Table **S2**)  Additional file 4: Table S2.txt
Genes (40): ATL3, AKR1C1, FJX1, JUN, ISG15, CLDN4, FAM43A, OXTR, HES4, SPATS2L, CCDC9B, STING1, SERTAD2, ZNF569, ARAP1, ZNF829, RNF182, IFIT1, FAM220A, TDRD7, HOXB4, H1-0, CHEK2, FZD8, CMTR2, NOG, POGLUT3, FGD6, BKGD, NR2F1, RAP2B, C12orf56, ZNF793, DDX60L, SATB1, ALKBH2, PHLDA2, CLCF1, PLSCR1, STK40

Column: 12885_2023_11010_MOESM4_ESM.pdf-38-ENSG00000196458; 12885_2023_11010_MOESM4_ESM.pdf-38-ZNF605
Caption: (OE) ANGPTL4 cells with the knockdown (KD) ANGPTL4 cells (Supplementary Fig. S1C, Supplementary Table **S2**)  Additional file 4: Table S2.txt
Genes (29): TGM2, SRSF8, ANKRD28, HLA-B, NMB, SMURF1, PRAG1, CCL5, TMEM242, ANKRD18B, PSMB8, ENTPD6, SLC39A10, PNMA2, APOL6, ARPC1A, CEBPD, TRIM59, PARVA, TMEM158, AFAP1, ARPIN, PPTC7, TNFRSF25, CHIC1, ARL2, PLCG2, PGAP1, SAMD9

Column: 12885_2023_11010_MOESM4_ESM.pdf-39-ENSG00000280138; 12885_2023_11010_MOESM4_ESM.pdf-39-n_a
Caption: (OE) ANGPTL4 cells with the knockdown (KD) ANGPTL4 cells (Supplementary Fig. S1C, Supplementary Table **S2**)  Additional file 4: Table S2.txt
Genes (42): GRAMD1B, ERBB3, SLC45A4, TACC3, EML1, MTMR11, KLHL13, DEPDC1, TCOF1, LAMC2, HMMR, SCML1, TLE2, CRLF1, PDE4A, FIRRM, RTN4R, ISOC1, PPP2R2C, MTREX, DPF1, CDH3, CNN2, MIPEP, IFT88, HOXC8, SOX8, ARAP2, NCAPH2, P4HA2, OPN3, CYFIP2, PRR11, XRCC1, DSG2, SPDL1, PDK2, MRC2, PLEKHA5, DEPDC1B, CDK14, NAV3

Column: 12885_2023_11010_MOESM4_ESM.pdf-40-ENSG00000074416; 12885_2023_11010_MOESM4_ESM.pdf-40-MGLL
Caption: (OE) ANGPTL4 cells with the knockdown (KD) ANGPTL4 cells (Supplementary Fig. S1C, Supplementary Table **S2**)  Additional file 4: Table S2.txt
Genes (42): CHERP, RASAL2, TESC, CDADC1, HMOX1, KIF4A, ICAM3, ARHGAP4, ANO8, PLEK2, DLL3, HSP90AA1, GSTZ1, EDN1, MYL9, SLC25A14, DNMT3B, KIF22, UBE2T, GEMIN5, SPAG5, AKR1B1, GCAT, AAAS, TMEM14A, SGSM3, CACNG4, LXN, PLCB4, FGFR1, ZNF446, RIMS4, AURKA, CDC6, TFAP2C, IPO11, SH3BP1, CLSPN, EFNB1, WDR62, GTSE1, LPCAT2

Column: 12885_2023_11010_MOESM4_ESM.pdf-41-ENSG00000102554; 12885_2023_11010_MOESM4_ESM.pdf-41-KLF5
Caption: (OE) ANGPTL4 cells with the knockdown (KD) ANGPTL4 cells (Supplementary Fig. S1C, Supplementary Table **S2**)  Additional file 4: Table S2.txt
Genes (42): KAZALD1, CRTC1, CCP110, TNNT1, VSIR, MPP2, CLPTM1, FAH, AHR, TPD52L1, KLHL2, JPH1, DLX4, ERF, KIF20A, DHRS7B, CSK, MEIS3, NOVA2, NR3C1, AREG, DBP, EXPH5, ASF1B, LIG1, ASAH1, MEST, METRN, TTK, SH2D4A, TMEM59L, CACNG7, PLPPR2, CEP15, APLP1, WFS1, RNASEH2A, MCM4, WWC1, CCND3, OIP5, ABCA2

Column: 12885_2023_11010_MOESM4_ESM.pdf-42-ENSG00000115289; 12885_2023_11010_MOESM4_ESM.pdf-42-PCGF1
Caption: (OE) ANGPTL4 cells with the knockdown (KD) ANGPTL4 cells (Supplementary Fig. S1C, Supplementary Table **S2**)  Additional file 4: Table S2.txt
Genes (41): KIF14, ZWINT, TOX2, HJURP, PRDX6, FKBP1B, CENPF, MT1G, PDLIM2, QPCT, NEK2, TSFM, TOP2A, CHTF18, CENPL, NID1, SERAC1, HSPH1, MND1, PRR7, HAT1, NDUFA2, NCAPH, PADI2, PER2, FBXO44, ABHD8, IQSEC2, LRRC61, SPATA6, PKMYT1, REEP2, IFT22, CDC20, AP1M2, CLU, ID2, TNFSF4, WLS, RALGPS2, PLEKHG3

Column: 12885_2023_11010_MOESM4_ESM.pdf-43-ENSG00000133119; 12885_2023_11010_MOESM4_ESM.pdf-43-RFC3
Caption: (OE) ANGPTL4 cells with the knockdown (KD) ANGPTL4 cells (Supplementary Fig. S1C, Supplementary Table **S2**)  Additional file 4: Table S2.txt
Genes (42): GNAL, MARCHF9, DSCC1, PCNX2, GALNT5, NUF2, FAABTP, MFGE8, CRABP2, BEX2, SPOCD1, RAB15, STRA6, GABBR2, CCNG2, DUSP6, MORC4, MYPN, FANCI, RTN1, MAP7, DPH6, MICAL1, PRKACB, KNL1, CKAP2, COX17, CCNJL, HOOK1, MDFIC, MEIS2, CYP1B1, TTLL7, DSC2, FHOD1, HAPLN3, PDE5A, CCNB1, CGN, PRUNE1, PIGM, HSPBP1

Column: 12885_2023_11010_MOESM4_ESM.pdf-44-ENSG00000143393; 12885_2023_11010_MOESM4_ESM.pdf-44-PI4KB
Caption: (OE) ANGPTL4 cells with the knockdown (KD) ANGPTL4 cells (Supplementary Fig. S1C, Supplementary Table **S2**)  Additional file 4: Table S2.txt
Genes (42): XRCC4, NMT2, PLEKHH2, MAL2, IQGAP2, NR6A1, ATG12, RABL3, WDR31, NOTCH1, NCAPG2, CLGN, RIT1, PIK3R1, MAP3K21, IL18, CCNA2, PARP8, FAM171B, CPAP, KDM6A, CDKN2A, TAF5, PARP1, ACSL1, ADAM15, FAM171A1, CENPH, CABLES2, SUMF1, SEMA3D, SCD5, NKD2, DDIT4L, SACK1A, NAPRT, DTL, RNF217, NXPE3, MERTK, ZNF185, TAGLN

Column: 12885_2023_11010_MOESM4_ESM.pdf-45-ENSG00000154310; 12885_2023_11010_MOESM4_ESM.pdf-45-TNIK
Caption: (OE) ANGPTL4 cells with the knockdown (KD) ANGPTL4 cells (Supplementary Fig. S1C, Supplementary Table **S2**)  Additional file 4: Table S2.txt
Genes (42): ELF3, ASRGL1, HKDC1, EME1, DEDD2, ABCG1, GPRASP2, MXRA8, PARS2, C21orf58, IGF2BP1, CDC25C, KRTCAP2, FBXO41, TEDC2, PBXIP1, JOSD2, ZDHHC12, RECQL4, MRNIP, F11R, CCDC138, STC1, FMNL3, BUB1B, H2BC5, SSBP3, H4C8, CCNF, STEAP2, TAGLN2, CDC42EP3, FAM171A2, RAVER1, C19orf47, GNAQ, LSM11, CNST, UBQLN4, DHRS3, DCK, GRAMD2B

Column: 12885_2023_11010_MOESM4_ESM.pdf-46-ENSG00000163491; 12885_2023_11010_MOESM4_ESM.pdf-46-NEK10
Caption: (OE) ANGPTL4 cells with the knockdown (KD) ANGPTL4 cells (Supplementary Fig. S1C, Supplementary Table **S2**)  Additional file 4: Table S2.txt
Genes (42): ROBO1, RFC4, NUAK2, CDS1, PTTG1, ELOVL6, CHAF1A, POLH, YIF1B, PRELID1, ZNF692, TMEM184A, GPRC5C, CXXC5, EOMES, BUB1, SLC43A2, ARHGEF40, CHMP4C, GPRIN1, RIOX1, SHOX2, PPP1R14A, EMB, WNK2, ANPEP, SEMA6B, FABP5, SKA3, BTNL9, IL1RAPL1, TMEM51, SALL2, MAPRE2, GBX2, SHCBP1, LRATD2, E2F7, ARHGAP42, SLC50A1, ITGA2, RBPMS2

Column: 12885_2023_11010_MOESM4_ESM.pdf-47-ENSG00000171861; 12885_2023_11010_MOESM4_ESM.pdf-47-MRM3
Caption: (OE) ANGPTL4 cells with the knockdown (KD) ANGPTL4 cells (Supplementary Fig. S1C, Supplementary Table **S2**)  Additional file 4: Table S2.txt
Genes (41): SMN1, SLC25A10, NECTIN3, FAM20C, VCF2, SH3BP5L, HOXC9, NRIP1, H2BC4, BPGM, PRND, CRIP2, PGBD4, AURKB, LIN9, CLDN7, CKS1B, C5orf34, EXO1, CCDC14, TSPYL2, SPHK1, SNCG, IQGAP3, DIPK2A, PSG9, MOB3A, ZNF703, SLFN12, ARHGAP45, GATA2, TSHZ1, SPNS2, ZNF467, CDK5R1, TMEM11, CASKIN2, SAMD12, F2R, CST6, CTXN1

Column: 12885_2023_11010_MOESM4_ESM.pdf-48-ENSG00000184226; 12885_2023_11010_MOESM4_ESM.pdf-48-PCDH9
Caption: (OE) ANGPTL4 cells with the knockdown (KD) ANGPTL4 cells (Supplementary Fig. S1C, Supplementary Table **S2**)  Additional file 4: Table S2.txt
Genes (37): TACSTD2, ZDBF2, ANXA6, GRK6, H1-5, KAZN, MCRS1, NUDT11, NOL4L, EFNA5, LAMB3, BCAM, CDCA2, RYR2, SAMD11, MITF, FCHSD1, CASP4, CHML, MMP1, ZNF780A, SHISA4, SESTD1, PCLO, TMEM121, S100A13, COL27A1, SIPA1L1, RUNDC1, TEDC1, H4C3, ACSL5, ROR1, ERCC6L, DPYD, H2AC20, MORN2

Column: 12885_2023_11010_MOESM10_ESM.pdf-0-Supplementary_Table_8_Pathway_analysis_results_from_DEG_from_MP2_ANGPTL4_OE_vs_MP2_ANGPTL4_KD_analysis; 12885_2023_11010_MOESM10_ESM.pdf-0-Unnamed_0
Caption: Claudin2, increased actin assembly (ARP2/3), and cell polarity (AMPK, DLG1) (Fig. 4A, Supplementary Table **S8**)  Additional file 10: Table S8.txt
Genes (48): CAPN10, CLDN4, SERPINE1, PRKAB1, PRKAG1, ARPIN, ARHGEF12, TWF2, GSN, PIK3R1, ARHGAP5, TGFBI, SDC4, SSH1, IL1R1, ITGB4, DDR2, BIRC2, TGFB1, CLDN1, EGFR, CCND3, HSPG2, LRP10, JUN, ARPC1A, CTSD, ARHGEF2, ILF2, IQGAP2, AFAP1, EPS8, DIAPH3, ILK, IQGAP3, PCNA, VEGFA, COL1A2, EPS15, CTSV, COL6A3, CAV2, FGF2, CCND2, MAP2K2, COL6A2, RHOF, SMARCA2

Column: 12885_2023_11010_MOESM10_ESM.pdf-1-Unnamed_0; 12885_2023_11010_MOESM10_ESM.pdf-1-Unnamed_1
Caption: Claudin2, increased actin assembly (ARP2/3), and cell polarity (AMPK, DLG1) (Fig. 4A, Supplementary Table **S8**)  Additional file 10: Table S8.txt
Genes (50): FGFR1, TGFBR3, FOXO3, ATM, FZD4, CSF3, NFKBIA, CAPG, PPP2R2C, F2R, ATF4, HMMR, CXCL1, MMP1, TRAF1, RPS6KA2, EFNA4, CD44, P4HA2, HSP90AA1, PLCG2, DLG1, FSCN1, LPAR3, SESN2, AREG, GADD45A, MLST8, ITGA2, CDK6, BIRC3, RHEB, TNFAIP3, SLC7A5, BCL2L1, EFNA5, DDIT4, GRB10, PARP1, FNIP2, SGK1, IL1RAPL1, CXCL8, BCAR1, LTBR, PRKACB, RELB, IFNAR2, TRIM25, CXCL2

Column: 12885_2023_11010_MOESM10_ESM.pdf-2-Unnamed_0; 12885_2023_11010_MOESM10_ESM.pdf-2-Unnamed_1
Caption: Claudin2, increased actin assembly (ARP2/3), and cell polarity (AMPK, DLG1) (Fig. 4A, Supplementary Table **S8**)  Additional file 10: Table S8.txt
Genes (50): RFNG, HSPA1B, TFRC, DUSP5, SMURF1, MLKL, ID2, GABARAPL1, AMBRA1, SMAD5, CACNG8, STAT3, CASTOR1, CCL5, RBX1, RASAL2, HBEGF, DTX3L, SKP1, CLIP1, MAP1LC3B, TUBB2B, IFT88, APOL1, TELO2, HKDC1, RALB, TSG101, NOTCH2, HSPA8, PSEN2, CACNG4, ARF6, DDIT3, SLC3A2, CXCL5, DDIT4L, DLC1, ATG9A, DUSP6, BMPR2, ETS1, NOTCH1, SKP2, VPS37C, PINK1, FOS, NFATC1, IRF1, CEBPB
